Gene lists read by software from the paper's tables and supplementary files (Rummagene). Names were converted to human gene symbols, whatever the organism studied; row order is not kept.

Genes (377): PROM1 DSG4 MACF1 ARSB STK25 NAPSA COL5A3 HEG1 FAM234A SPTBN1 ADAMTS2 TMOD3 PENK ADAMDEC1 AAMDC LRP1 PARM1 ZFP36L2 ITGAM SLC2A4 PTPRN PEX11A YME1L1 PECAM1 SYNE2 SPRN SCARA5 SUSD5 S1PR3 L1CAM EFNB1 NUCLEOLIN FGG LIFR ARHGAP5 LOC102723996 SERPINA10 ACE2 IFNAR2 VASN GLTPD2 TFPI LUM FZD4 PTPA SFRP4 NCAM1 HP MYL12A SCUBE2 TYRO3 MAN2B2 CPM RTRAF CTSD CYP2C8 CLU BTD SCN4A CPVL RPF2 MGAM F12 DPP4 LAT CTBS NPR3 EIF4B LAMA4 SCUBE1 VGLL4 MFAP4 RAPGEF1 FAM174A FAM171A1 FGFR1 CCT4 RASA4B PVR LRP2 F11 ASAH1 CCT3 PTK7 ELANE FGA MAGED1 PTPRM HK1 FGFR2 CREG1 FNDC5 PI16 F5 HNRNPH2 NEMF TOMM6 FAM174B CDH2 CPN2 TNC LTBR HSPG2 COL6A6 LEPR ITIH4 C1RL CPE NEB MUC1 ICAM1 PIP OPCML PCDHGC3 EPHA1 THBD RNF213 DSC2 AQP1 CRISPLD2 F10 MASP1 C7 CLN5 THOC2 MME NFASC ITGB1 APOD CP IGDCC4 GAA HRC PTPRJ MMP8 KLK11 CD7 ACP2 PSAP KRT18 CD14 TWSG1 CD55 TSPAN1 ASGR1 MAN2B1 FMOD ANTXR1 ADAM8 ACE PIGR MTMR6 ADGRF5 CXCL16 LOX SMAD9 COL6A1 SYNRG TMPRSS2 PARP14 SERPINA1 CADM4 HLA-C EGF PLVAP PDZD8 MED4 PSMB10 CREB3L2 CLIP1 TNRC6B C3 CADM2 LDHA GPLD1 EDNRB FN1 BTN2A1 CUBN KIAA1217 CHL1 TNR OLFM4 CCAR2 HPSE2 ABI3BP EFNA1 C4A LGALS3BP MMRN1 ARHGEF2 IDH3A FOLR1 CDH5 CDH13 CEACAM7 ZNF623 UMOD CYFIP1 APLP1 ADGRG6 C2 YIPF3 C6 EVI2A THY1 PLBD2 PFKFB3 IGF2R SUSD2 NEU1 SELL QNG1 GINM1 GPR37L1 PTPRZ1 HPX LGMN LRG1 TNFSF13B CNTN1 IGFBP3 WBP1 CD58 EDNRA ADAM23 ENPEP ICAM2 ORM2 ROBO4 NAGLU COCH FLNC LCAT HYOU1 MXRA8 DPEP1 QPCT TNFRSF11A LAMP1 PHB2 SERPINA4 PCDH1 PTPRG CSF1 SERPING1 KLK1 BST2 PLD3 SEPTIN7 GDF10 CD276 CDH6 PPT2 CD63 ACAA1 CDHR5 SGCB KLKB1 MEGF8 EFNA2 SIRPB1 PLA2G15 S100A11 GUSB STAU1 SLC3A2 CEACAM5 SIRPA VTN AZGP1 KNG1 CPQ LYVE1 SLC44A2 FGL2 ATP5PD TUBGCP4 TF PTPRS HS6ST2 GOLM1 RNF13 SERPINA3 SERPINA6 YBX1 AXL PEAK1 COX6B1 KMT5B LAMP2 JCHAIN SERPIND1 PTGFRN CTSL F8 ASPN CD44 MUC5B FGB NEO1 PLXNB2 ANPEP CSF1R PLXDC2 F2R AFM SORL1 ACAN CEACAM8 LRP10 MANBA ORM1 SYK ITIH2 ISLR LCN2 TTYH3 TSPAN3 FCER2 ITIH3 ROCK2 SERPINA7 TIMP3 APOH LAIR1 GGT1 NPTXR PLBD1 VCAN FBN1 HAO2 MSLN NPTN CACNA2D1 SDAD1 GRN DDX3X ASCC3 TCN1 ANGPTL3 BPIFB2 CD59 TTN PROC EPHB2 NIPBL PRNP MPO TIMP1 NEGR1 CLEC12A TRAM2 CD163 CSDE1 PPP4R2 NECTIN1 CADM1 CPB2 AHSG SIAE CD83 S1PR1 TPP1 PLTP GNS SORT1 ACP3 F2 IL6ST ATRN LAMP3 FADS2 PTGDS GFAP PILRA GPNMB
Column: oncotarget-11-3244-s002.xlsx-SupTable2-Unnamed_8

Genes (482): CANX MSN GALNS MPO SELL DMKN YIPF3 REG1A GSTA1 ENDOD1 GAA LY6D LMAN2 ANXA3 RETN GSTO1 CASP14 RAB7A AMY1B HBD ORM2 EPHA7 TPI1 LCP1 HNRNPM TLN1 ACTG1 GPRC5B LAIR1 COTL1 KRT10 PRTN3 IFNAR2 CD14 ESAM FBN1 TGFBR2 ITIH1 HRG MYH7B NECTIN2 JSRP1 CST3 S100A8 TPM2 ACTN1 ZNF648 CHMP5 SERPINA6 PSAP APOA1 S100A11 MMRN1 TGOLN2 GGT1 KIAA0319L FN1 MCAM C4B TNFRSF12A APOD PTGDS FXYD6-FXYD2 CHGB COL6A1 PROZ PROCR BSG CRNN S100A12 TF ACTA1 AHSG MASP2 VCL NAGA CTSB TMEM106A CTSZ NSFL1C CTSA CD58 CLMP BTN2A1 GNS KRT1 MUC5B ACP2 EFCAB14 PRSS1 PECAM1 GP6 ROBO4 CFHR1 LOC102723996 PRCP CADM1 NTM HRC TPM3 VGF ANGPTL2 COL4A2 LEAP2 SECTM1 KRT13 DPT HGFAC AGRN CTBS SULF2 APOA2 SPINT1 SCG2 GPRC5C SERPINA1 GOLM1 CHGA HP INAFM1 GP1BA CD248 DPP4 MUC1 SDC1 EFEMP1 UBA52 CFH GINM1 FABP1 SDCBP LCAT KLK3 FGFR1 VCAM1 ENPEP NCMAP YWHAE TIMP2 LAMP1 VTN CALM2 IGLL5 PENK NHLRC3 HBA1 MMP9 SH3BGRL3 BCAN DCD APLP2 BPI PRDX2 GAPDH PIGR DEFA4 FOLR1 PPIA CALCA SLC3A2 VSIG4 ITIH4 TRIM3 SERPINF2 LDHA SORT1 EGF SOD3 MEP1A PGLYRP1 ICAM2 JAK1 TXN COLEC12 CAT PRNP ORM1 LYPD3 VPS4A COL1A2 LMNB1 PLD3 FBP1 GLB1 CPE COL1A1 FGG TALDO1 CD177 PCOLCE DSC2 KRT5 ARSA CLC MME NXNL1 PTPRG VTCN1 TBC1D2 APOE HSPG2 CDHR5 SHISA5 VASN CAP1 GGCT C4A C8B JCHAIN PCBD1 IGFBP7 QSOX1 ICAM1 COMP CFB HAVCR2 CD59 PLBD2 LPA GSTP1 C1RL SERPINA5 SLIT1 ELANE CDHR2 MAN2B2 YWHAZ CD55 LYVE1 MMP8 NPC2 TWSG1 APOH EFNB1 SDC4 IL18BP CST4 ARHGDIB SOD1 SERPINB3 FBLN5 PGK1 PSCA PIK3IP1 CALR ARSB ANXA2 CPN2 LUM CLU CORO1A NAGLU IST1 BASP1 IGFLR1 GAS1 PLG CDA SCGB1A1 FBLN1 SPP1 AFM PVR DNASE1 CD47 MGAM JAM3 MELTF EZR GP2 IDH1 CA1 COL3A1 BMPR2 FCN2 LRG1 GC YME1L1 CUBN CDH2 BNC2 CEL MXRA8 FCAMR ALDH1A1 PRG2 FCGR3A DMBT1 C3 SERPINA3 COL5A1 PRDX1 BHMT SIAE NID1 DLST COL6A3 EMCN PEBP1 TMSB10 ZG16B RIDA GUSB SPRR3 HEXA IGLL1 ANPEP CAPZB VMO1 DDR1 IFT25 FCGBP MMRN2 LTF BTD GGH CSPG4 CSTA TINAG ANTXR1 CHL1 PGLYRP2 IGSF8 LRP2 CD44 LAMA4 RTN4RL2 DBI ARMH4 CST6 CREB3L3 GSN VIM LYNX1 ITGA7 LOC102723407 H3C13 C9 KRT6B RAB1B CD163 COL18A1 SAA2-SAA4 STMN2 G6PD FABP3 NME1 CYCS CDH1 NUTF2 IFI30 PTPRN CD9 ASAH1 SIRPB1 KNG1 CNTFR ALDH1A3 ART3 RELT SERPINB1 S100A6 PDCD1LG2 SERPINC1 COL15A1 CTSH KRT9 IFT56 AGT PCSK1N SLC38A10 TNXB COCH CDH13 SIRPA KRT8 LDHB APP KLK1 MSLN PGLS ACP3 TPP1 B2M CPQ TTR FAM174A CFI CD84 S100A4 H1-5 CDH11 SUSD5 PODXL HSPA5 ASGR2 LGALS3BP PTPRZ1 GPI SPARCL1 UMOD LOC107983983 COL12A1 APOA4 FLNB PIP SERPING1 AXL IL6ST RNF149 CNTN1 HEG1 ATRN CTSD CTSC EIF6 AZGP1 ENO1 PKM ALDOC RNASE2 MUCL1 CD27 YWHAB AMY2A PGA3 MYH9 NEGR1 LCN1 DPEP1 TESMIN FAM3B RNASET2 PI16 NECTIN4 F11R SPINK1 MADCAM1 FGB A2M OSCAR OLFM4 A1BG CADM4 HSPA8 HEXB CSF1 FSTL1 SCPEP1 MIEN1 DPP7 F2 S100A9 ANXA1 ALDOA GYG1 RNF167 GLA CADM2 CP FGA P4HB NEU1 CD34 FRRS1 GM2A THBD QPCT CAMP MARCKS DDX23 HMCN2 WFDC2 CPM PFN1 NAPSA LCN2 HSPA1B SERPINA7 PLBD1 PTMA HPX
Column: oncotarget-11-3244-s002.xlsx-SupTable3-Unnamed_8

Genes (426): PKM LOC102723996 SDC1 CTSD IL6ST CA1 PLG RNF167 ALDOC CST4 PIGR FABP3 SEMG1 KRT9 SCPEP1 ENPEP SERPINC1 ARHGDIB SIRPA SPP1 EFCAB14 APOC1 NPM1 APP MCAM CALM2 S100A11 CADM4 TXN GSN A1BG AMY2A MIEN1 SH3BGRL3 ASAH1 OSCAR C1RL DNASE2 ATRN JAM3 FN1 TF AMY1B MUC1 CD55 F2 CDA CTSB VTN BNC2 LDHB ANXA3 HEG1 PTPRZ1 PTMA GPRC5B CPVL KRT1 APOC3 COL1A1 HSPA5 HMCN2 BMPR2 CDH11 FAM174A CUBN HMCN1 ICAM2 DPT CDHR2 RNASET2 JSRP1 PGLYRP2 CEL S100A12 CHGB HBD TSPAN3 COTL1 MAN1A1 GNS C4A GUSB C9 MUCL1 GAS1 DMBT1 RTN4RL2 BSG TBCA S100A7 VGF PECAM1 MAN2B2 CP LCP1 FOLR1 S100A4 AHSG GLA SERPINA6 COL15A1 BTN2A1 INAFM1 ITIH4 GGH PROCR BKGD VCAM1 NECTIN2 ENDOD1 ANXA5 GAPDH MASP2 YIPF3 CLEC3B KRT13 PRDX1 DEFA1 CD14 VSIG4 ASGR2 CHL1 CD34 GM2A COL3A1 KNG1 PI16 EPDR1 CLEC14A PEBP4 SOD1 EDN3 SERPINA3 FCGR3A PGLYRP1 SPINK1 NXNL1 CHMP5 DPEP1 EZR PCOLCE JCHAIN ESAM IGLL5 PGK1 GSTP1 CSTA SEMG2 COL6A1 IFT25 ZG16B SHISA5 MGAM SERPINB3 CLMP HEXB KIAA0319L IGLL1 COL4A2 IGSF8 KLK3 C6 PEBP1 CD44 AFM CNTFR TNFRSF12A COLEC12 NECTIN4 EGF AXL OLFM4 ORM2 ORM1 ELANE MPO QPCT PSAP S100A9 SERPINA5 H1-5 PRSS8 RAB33B NEO1 SPARCL1 LCN1 MEP1A BCAN CHMP1B IST1 SPRR3 CHGA GOLM1 TGOLN2 LAIR1 LRG1 AGRN CDH2 BHMT CYCS VMO1 BST1 FGA UMOD SIRPB1 SERPIND1 SELL DPP4 AHNAK FGFR2 PDGFRB HRC DCD FABP1 LRP2 DDR1 APOH CNTN1 LEAP2 TIMP1 EPHA7 PRG4 QSOX1 CALCA TPI1 KRT10 COCH ANXA1 FLNA IFT56 NAGLU TPM1 KRT5 FRRS1 CDHR5 CREB3L3 FBLN1 ANKEF1 CPM CD248 H3C13 S100A8 PRCP CTSH APOA1 AGT GPRC5C ALDOA ITIH2 EPHB4 PLBD2 B2M SIAE HRG DSC2 CPQ NTM PVR CD84 PGA3 FGB CST3 GAA TNXB SERPING1 LCN2 NEGR1 PRSS1 TWSG1 CTSC HPX S100A6 LMAN2 ACP3 PRNP SDC4 NPC2 LYVE1 FGG ABHD14B CTBS COL12A1 CST6 SECTM1 PRDX2 ITIH1 PTGDS CDH1 GLB1 ROBO4 BTD LAMP1 NUCLEOLIN ANPEP LY6D MMRN2 HEXA LPA RNASE2 CD7 ENO1 BCAM HSPG2 C3 CD58 PIP CFHR1 TMSB10 HAVCR2 SERPINA7 HSPA8 CSF1 CRNN NHLRC3 DMKN ART3 EFNB1 CTSZ GSTA1 CD27 COL6A3 CLU CDH13 FCGBP CPN2 NID1 NEU1 PENK DLST FBN1 H4C13 SERPINA1 ANTXR1 LYNX1 EFEMP1 AZGP1 SCGB1A1 CFH FBLN5 PROZ FSTL1 GUCA2A HNRNPM SUSD5 COL1A2 UBA52 THBD MUC5B HP YWHAB SLC38A10 PGLS LAMA4 PLD3 COL5A1 NAGA KLK1 LUM REG1A MYLK CDT1 GC TMEM106A CAT S100P DNASE1 ANXA2 CFB PCSK1N MSLN H2BC5 NUTF2 MARCKS FXYD6-FXYD2 A2M CTSA ARSA GALNS CADM1 APOD ACP2 CA2 PLAUR ACTG1 KRT19 VTCN1 CD59 SULF2 APOE HYAL1 MXRA8 IGFBP7 LYPD2 CPE TTR APOB LAMP2 VASN ANGPTL2 YME1L1 CAMP NCMAP ARHGDIA CFI NAPSA CD9 GP2 EMCN FAM3B CD99L2 GP6 IL18BP NSFL1C LGALS3BP COMP SAA2-SAA4 PSCA APOA2 PIK3IP1 LTF PTPRN IGFLR1 GGT1 LOC102723407 PODXL
Column: oncotarget-11-3244-s002.xlsx-SupTable5-Unnamed_8

Paper: PMC7456616
